Paper: PMC3224998
Source: Rummagene, which extracts columns of genes from supplementary tables. Genes are given as human symbols even where the study used another organism, and not in the table's order.

Column: v1.xml-Table_3-Chr
Genes (25): ACE AMPD1 APTX AQP4 ATP2A1 ATP2A2 ATP2A3 ATP2B2 ATP2B3 ATP2B4 ATP2C1 ATP2C2 CAV3 COQ2 CPT1A CPT1B CPT2 DMPK GAA HTR7 NOS3 RMDN1 RYR1 RYR2 RYR3
